Paper: PMC7146875
Gene lists read by software from the paper's tables and supplementary files (Rummagene). Names were converted to human gene symbols, whatever the organism studied; row order is not kept.

Column: 12964_2020_550_MOESM1_ESM.docx-5-gene
Caption: study, primary cells were used for microarray experiments, as well as for validations. For miR-**1**  Additional file 1. Supplementary information and data: Additional information on cell lines, bioinformatic data processing, CRISPR/Cas9-mediated knock-out of DIAPH2, flow cytometry for CD44 and CD24 expression, miRNA library preparation and next generation sequencing, Luciferase-reporter assay. Supplementary data summarized in tables: cell lines, antibodies, primers sequences, top up- and down-regulated miRNAs in microarray analysis: RDEB-cSCC versus RDEB-KCs, and HC-cSCC versus HC-KC, miR-10b target selection and validation. Supplementary experimental data in figures: miR-10b target selection and validation; controls for miRNA probe specificity in in situ hybridization on FFPE tissue sections; miRNA probe specificity for in situ hybridization on cultured cells and single cell resolution image-based data analysis workflow; miRNA probe specificity for in situ hybridization on cultured cells; generation of experimental cell lines; characterization of experimental cell lines; validation of miR-10b targets HOXD10 and DIAPH2; survival analysis and target evaluation
Genes (20): GJA5 KAZN ADAMTS1 RNF180 ALDH4A1 RAB3B EPN3 SDK2 RBPMS DIAPH2 ZNF470 MAP9 NT5DC3 RORA SDC1 SH3BGRL ZFP82 ZNF43 ARHGEF9 SPARC
